Paper: PMC6836168
Source: Rummagene, which extracts columns of genes from supplementary tables. Genes are given as human symbols even where the study used another organism, and not in the table's order.

Column: polymers-11-01605.nxml--Samples
Caption: The GPC curves of the derived cellulose samples CA1–CA5 are shown in Figure 4. **Table 5**  The molecular weight and the distribution of cellulose acetate samples of CA1–CA5 tested by the GPC methodM nCA1CA2CA3CA4CA5
Genes (5): CA3, CA5A, CA1, CA4, CA2
